Paper: PMC11375512
Gene lists read by software from the paper's tables and supplementary files (Rummagene). Names were converted to human gene symbols, whatever the organism studied; row order is not kept.

Column: Table3.XLSX-Genes_shared-Primary_Tumor_TNBC1
Genes (39): OGFRL1 MICAL1 STX3 PM20D2 CGAS UBE2J1 SNX3 PREP DSE GTF3C6 LPXN CCNC MMS22L SMPDL3A SOBP PATL1 MARCKS HDAC2 FRK TCN1 CALHM6 NDUFAF4 DTX4 DCBLD1 SEC63 OSBP MRPL16 FAM111A TRAF3IP2 SRSF12 TUBE1 EPHA7 GJA1 FABP7 CDK19 CASP8AP2 EEF1A1 RRAGD SMPD2

Column: Table3.XLSX-Genes_shared-Unnamed_1
Genes (25): RPF2 CD109 LAMA4 CRYBG1 COL12A1 MANEA CEP57L1 MS4A14 TSPYL1 MS4A7 AK9 FIG4 RSPH4A PNISR GLYATL2 KPNA5 CEP85L PNRC1 SESN1 ZBTB24 NUS1 QRSL1 FAM135A ASF1A TBC1D32

Column: Table3.XLSX-Genes_shared-Primary_Tumor_TNBC2
Genes (180): HEXIM2 EPHA7 PRDX2 HDAC2 CPAMD8 MVB12A IFNGR1 SYDE1 RRAGD GIPC1 HEY2 PLCD3 NDUFB7 DBF4B CENPW MYO9B BABAM1 MAN2B1 BRD4 CDK19 GRN ZNF90 ZNF20 ZNF625 HSH2D FRK FMNL1 CCN2 SIN3B TMEM200A PGLS MED23 CACNA1A EFTUD2 GPATCH8 PRKACA GCDH FABP7 EEF1A1 C19orf44 ZNF333 AKAP8L AKAP8 DDA1 DHPS ARHGAP27 PODNL1 GTF3C6 ZNF626 TRAF3IP2 MICAL1 OGFRL1 PLEKHM1 NOTCH3 ZNF14 GTPBP3 ZNF791 AP1M1 BST2 NANOS3 ZNF564 SMIM7 RAB8A HAUS8 MAP7 HINT3 NFIX ZNF490 FAM32A L3MBTL3 DNASE2 BCLAF1 DCAKD CALR FARSA RFXANK CALHM6 AKAP7 NCOA7 SUGP1 NR2F6 CC2D1A OCEL1 PM20D2 CHERP RPL18A MARCKS HEXIM1 RAD23A KXD1 ZNF136 ZSWIM4 HBS1L ZNF93 PALM3 TUBE1 ABHD8 DDX39A GADD45GIP1 UBE2J1 PEX7 CCNC HACL2 SOBP ZNF253 DCAF15 MRI1 DSE ZNF433 TRIR COLGALT1 TMEM38A G6PC3 RSPO3 PTPRK NMT1 ZNF101 MAP3K5 IL27RA GMIP TMUB2 MAP3K14 TRMT1 FBXW9 TECR LSM12 NDUFAF4 EPB41L2 MED26 CCDC124 PREP MAP1S CGAS SEC63 MMS22L CRHR1 NACC1 ARRDC2 ATXN7L3 PKN1 WDR83 SRSF12 GJA1 UBTF WDR83OS SMPD2 MRPL34 CASP8AP2 DNAJB1 GET3 WIZ ASF1B TPM4 C19orf53 NAGS ARHGAP18 TNPO2 SLC18B1 HOOK2 ANO8 ATP13A1 TRMT11 USE1 CCDC43 FZD2 EPS15L1 SLC35E1 ZNF682 ARMC6 SLC25A39 RNASEH2A SMPDL3A ZNF506 SAMD1 ISYNA1 DDX49 DCBLD1 ADGRE5 SNX3 LSM4

Column: Table3.XLSX-Genes_shared-Unnamed_3
Genes (55): REX1BD HDDC2 TMEM221 PGPEP1 TBPL1 THSD8 SLC27A1 SSBP4 RNF217 CEP85L RFX1 PLVAP TBC1D32 SAMD3 AK9 GATAD2A TMEM101 KPNA5 B3GNT3 PNRC1 FAM135A THEMIS COL12A1 QRSL1 ZBTB24 IER2 FIG4 GFAP ZNF563 CRYBG1 RPF2 NUS1 NIBAN3 USHBP1 JUND CIB3 CYP4F22 IQCN RSPH4A CD109 ZNF44 ASF1A MANEA SESN1 IL20RA LAMA4 ZNF486 SGK1 HOMER3 CEP57L1 GDF15 NKAIN2 UPF1 TSPYL1 PNISR

Column: Table3.XLSX-Genes_shared-Primary_Tumor_TNBC3
Genes (37): FAM111A CEP104 TNFRSF14 PHF13 STX3 TPRG1L RNF207 RER1 ACOT7 DNAJC11 RPL22 OSBP ESPN CAMTA1 PATL1 WRAP73 ZBTB48 KLHL21 NOL9 LPXN THAP3 MRPL16 C1orf174 PLCH2 PLEKHG5 HES2 LRRC47 ICMT PRXL2B ERRFI1 ZFP91 PARK7 ENO1 PEX10 DTX4 MORN1 TCN1

Column: Table3.XLSX-Genes_shared-Unnamed_5
Genes (8): GLYATL2 MS4A7 ARHGEF16 MS4A14 KCNAB2 TNFRSF25 VAMP3 DFFB
